Source: Rummagene, which extracts columns of genes from supplementary tables. Genes are given as human symbols even where the study used another organism, and not in the table's order.

Genes (677): AHR, AIRE, ALX1, ARGFX, ARID3A, ARID3B, ARID5A, ARNT, ARNT2, ASCL1, ASCL2, ATF1, ATF2, ATF3, ATF4, ATF6, ATF6B, ATF7, ATOH1, BACH1, BACH2, BARX1, BARX2, BATF3, BHLHE40, BHLHE41, BMAL1, BPTF, CDX1, CEBPA, CEBPB, CEBPD, CEBPE, CEBPG, CLOCK, CPEB1, CREB1, CREB3, CREB3L1, CREB3L2, CREB3L4, CREB5, CREBL2, CREM, CRX, CTCF, CTCFL, CUX2, DBP, DBX1, DBX2, DDIT3, DLX1, DLX2, DLX3, DLX4, DLX5, DMRT2, DMRT3, DMRTA1, DMRTC2, DNMT1, DRGX, DUX4, DUXA, E2F4, E2F6, EGR1, EGR2, EGR3, EGR4, EHF, ELF1, ELF2, ELF3, ELF4, ELF5, ELK1, ELK3, ELK4, EMX1, EMX2, EN1, EN2, EPAS1, ERF, ERG, ESR1, ESR2, ESRRA, ESX1, ETS1, ETS2, ETV1, ETV2, ETV3L, ETV4, ETV5, ETV6, ETV7, EVX1, EVX2, FERD3L, FEV, FLI1, FOS, FOSB, FOSL1, FOSL2, FOXA1, FOXA2, FOXA3, FOXB1, FOXB2, FOXC1, FOXC2, FOXD1, FOXD2, FOXD3, FOXD4, FOXD4L1, FOXD4L3, FOXD4L4, FOXD4L5, FOXD4L6, FOXE1, FOXE3, FOXF1, FOXF2, FOXG1, FOXI1, FOXI2, FOXI3, FOXJ1, FOXJ2, FOXJ3, FOXK1, FOXK2, FOXL1, FOXL2, FOXM1, FOXN1, FOXN4, FOXO1, FOXO3, FOXO4, FOXO6, FOXP1, FOXP2, FOXQ1, FOXR2, FOXS1, GABPA, GATA1, GATA2, GATA3, GATA4, GATA5, GATA6, GBX2, GLI2, GLI3, GLIS1, GLIS2, GMEB1, GSC, GSC2, GSX2, GTF3A, HDX, HES1, HES2, HES4, HES5, HES6, HES7, HESX1, HEY1, HEY2, HEYL, HHEX, HIF1A, HINFP, HLF, HMG20A, HMG20B, HMGA1, HMGA2, HNF1A, HNF1B, HNF4G, HOXA1, HOXA2, HOXA5, HOXB1, HOXB2, HOXB4, HOXB5, HOXB6, HOXB7, HOXB8, HOXC12, HOXC4, HOXC5, HOXC6, HOXC8, HOXC9, HOXD1, HOXD10, HOXD11, HOXD3, HOXD4, HOXD9, IKZF2, IKZF3, INSM1, IRF1, IRF2, IRF3, IRF4, IRF5, IRF7, IRF8, IRF9, IRX1, IRX3, JDP2, JUN, JUNB, JUND, KLF1, KLF10, KLF11, KLF12, KLF13, KLF14, KLF15, KLF16, KLF17, KLF2, KLF3, KLF4, KLF5, KLF6, KLF7, KLF9, LHX1, LHX3, LHX4, LHX5, LHX6, LHX8, LIN28A, LIN28B, LMX1A, LYL1, MAF, MAFA, MAFB, MAFF, MAFG, MAFK, MAX, MAZ, MBNL2, MECOM, MECP2, MEF2A, MEF2C, MEF2D, MEIS2, MEIS3, MEOX1, MEOX2, MITF, MIXL1, MLX, MLXIP, MLXIPL, MNT, MSC, MSGN1, MSX1, MTF2, MXD1, MXI1, MYB, MYC, MYCN, MYF5, MYF6, MYNN, MYOD1, MYRF, MZF1, NANOG, NANOGP8, NFE2, NFE2L1, NFE2L2, NFE2L3, NFIA, NFIL3, NFYA, NFYB, NFYC, NHLH1, NHLH2, NPAS2, NR1D1, NR1D2, NR1H2, NR1H3, NR1H4, NR2C1, NR2C2, NR2E1, NR2F1, NR2F2, NR2F6, NR4A1, NR4A2, NR4A3, NR5A1, NR5A2, NR6A1, NRF1, NRL, ONECUT1, ONECUT3, OSR1, OSR2, OTP, OTX1, OTX2, PATZ1, PAX5, PAX6, PAX7, PAX9, PBX1, PBX2, PBX3, PBX4, PDX1, PHF1, PHOX2A, PHOX2B, PITX1, PITX2, PITX3, PKNOX1, PKNOX2, PLAG1, POU1F1, POU2F1, POU2F2, POU2F3, POU3F1, POU3F2, POU3F3, POU4F1, POU4F2, POU4F3, POU5F1, POU5F1B, POU6F1, PPARA, PPARD, PRDM5, PRDM6, PRDM9, PROP1, PRRX1, PRRX2, RARA, RARB, RARG, RBAK, REST, RFX1, RFX2, RFX3, RFX4, RFX5, RFX6, RFX7, RFX8, RHOXF1, RHOXF2, RHOXF2B, RORA, RORB, RREB1, RUNX1, RUNX2, RUNX3, RXRA, RXRB, RXRG, SALL4, SEBOX, SHOX, SIX1, SIX2, SIX3, SIX5, SIX6, SKOR1, SKOR2, SMAD4, SMAD9, SOHLH2, SP1, SP2, SP3, SP4, SP5, SP6, SP7, SP8, SP9, SPDEF, SPI1, SPIB, SPIC, SPZ1, SREBF1, SREBF2, SRY, STAT1, STAT2, STAT3, STAT5A, STAT5B, TAL1, TAL2, TBPL2, TBX19, TBX2, TBX20, TBXT, TCF12, TCFL5, TFAP2A, TFAP2E, TFCP2L1, TFE3, TFEB, TFEC, TGIF2, TGIF2LX, TGIF2LY, THAP1, THAP11, TLX2, TOPORS, TP73, TPRX1, TRPS1, USF1, USF2, VAX2, VDR, VENTX, VSX2, XBP1, XPA, YY1, YY2, ZBED1, ZBTB14, ZBTB17, ZBTB18, ZBTB3, ZBTB33, ZBTB37, ZBTB42, ZBTB6, ZBTB7B, ZBTB7C, ZFHX2, ZFHX3, ZFP28, ZFP3, ZFP42, ZFP64, ZFP69, ZFP69B, ZFP82, ZFX, ZFY, ZIC1, ZIK1, ZIM2, ZIM3, ZKSCAN5, ZNF10, ZNF100, ZNF121, ZNF124, ZNF132, ZNF136, ZNF143, ZNF16, ZNF17, ZNF175, ZNF180, ZNF181, ZNF182, ZNF184, ZNF189, ZNF19, ZNF197, ZNF2, ZNF202, ZNF212, ZNF213, ZNF214, ZNF22, ZNF222, ZNF223, ZNF224, ZNF225, ZNF23, ZNF232, ZNF235, ZNF24, ZNF254, ZNF257, ZNF26, ZNF260, ZNF267, ZNF28, ZNF281, ZNF282, ZNF283, ZNF284, ZNF287, ZNF3, ZNF30, ZNF300, ZNF302, ZNF304, ZNF311, ZNF320, ZNF322, ZNF324, ZNF335, ZNF337, ZNF33A, ZNF341, ZNF343, ZNF345, ZNF35, ZNF354A, ZNF354B, ZNF354C, ZNF37A, ZNF382, ZNF383, ZNF394, ZNF398, ZNF41, ZNF415, ZNF418, ZNF419, ZNF425, ZNF429, ZNF432, ZNF433, ZNF436, ZNF44, ZNF440, ZNF441, ZNF443, ZNF444, ZNF449, ZNF45, ZNF467, ZNF468, ZNF484, ZNF485, ZNF486, ZNF487, ZNF490, ZNF492, ZNF496, ZNF501, ZNF502, ZNF513, ZNF519, ZNF524, ZNF527, ZNF528, ZNF529, ZNF530, ZNF534, ZNF543, ZNF548, ZNF550, ZNF554, ZNF557, ZNF558, ZNF563, ZNF566, ZNF567, ZNF570, ZNF571, ZNF574, ZNF580, ZNF584, ZNF596, ZNF597, ZNF605, ZNF611, ZNF614, ZNF616, ZNF619, ZNF620, ZNF649, ZNF662, ZNF669, ZNF675, ZNF677, ZNF680, ZNF681, ZNF695, ZNF7, ZNF704, ZNF707, ZNF71, ZNF713, ZNF714, ZNF716, ZNF730, ZNF74, ZNF740, ZNF749, ZNF76, ZNF765, ZNF766, ZNF768, ZNF770, ZNF771, ZNF774, ZNF776, ZNF778, ZNF780A, ZNF783, ZNF784, ZNF785, ZNF786, ZNF787, ZNF789, ZNF79, ZNF792, ZNF799, ZNF805, ZNF816, ZNF821, ZNF823, ZNF84, ZNF846, ZNF860, ZNF875, ZNF879, ZNF880, ZNF891, ZNF90, ZNF93, ZNF98, ZSCAN1, ZSCAN22, ZSCAN30, ZSCAN5A, ZSCAN5C
Column: 41588_2026_2751_MOESM4_ESM.xlsx-Table_S27-_Rep1_WT_Tx-Supplementary_Table_27_Motifs_identified_in_PU_1_bound_peaks_captured_from_CUT_RUN_data_of_CALR-mutated_versus_WT_UT-7_cells

Genes (674): AIRE, ALX1, ARGFX, ARID3B, ARID5A, ARNT, ARNT2, ASCL1, ASCL2, ATF1, ATF2, ATF3, ATF4, ATF6, ATF6B, ATF7, ATOH1, BACH1, BACH2, BARX1, BARX2, BATF3, BCL11B, BHLHE40, BHLHE41, BMAL1, BPTF, CDC5L, CDX1, CDX2, CEBPA, CEBPB, CEBPD, CEBPE, CEBPG, CIC, CLOCK, CPEB1, CREB1, CREB3, CREB3L1, CREB3L2, CREB3L4, CREB5, CREBL2, CREM, CRX, CTCF, CTCFL, CUX2, CXXC4, CXXC5, DBP, DBX1, DDIT3, DLX1, DLX2, DLX3, DLX4, DLX5, DMRT2, DMRT3, DMRTA1, DMRTB1, DNMT1, DRGX, DUX4, DUXA, E2F4, E2F6, EGR1, EGR2, EGR3, EGR4, EHF, ELF1, ELF2, ELF3, ELF4, ELF5, ELK1, ELK3, ELK4, EMX1, EMX2, EN1, EN2, EPAS1, ERF, ERG, ESR1, ESR2, ESRRA, ESRRB, ESRRG, ETS1, ETV1, ETV2, ETV3L, ETV4, ETV5, ETV6, ETV7, EVX1, EVX2, FERD3L, FEV, FLI1, FOS, FOSB, FOSL1, FOSL2, FOXA1, FOXA2, FOXA3, FOXB1, FOXB2, FOXC1, FOXC2, FOXD1, FOXD2, FOXD3, FOXD4, FOXD4L1, FOXD4L3, FOXD4L4, FOXD4L5, FOXD4L6, FOXE1, FOXE3, FOXF1, FOXF2, FOXG1, FOXI1, FOXI2, FOXI3, FOXJ1, FOXJ2, FOXJ3, FOXK1, FOXK2, FOXL1, FOXL2, FOXM1, FOXO1, FOXO3, FOXO4, FOXO6, FOXP1, FOXP2, FOXP3, FOXP4, FOXQ1, FOXR2, FOXS1, GABPA, GATA1, GATA2, GATA3, GATA4, GATA5, GATA6, GFI1, GMEB2, GSC, GSC2, GTF3A, HES1, HES2, HES4, HES5, HES6, HES7, HESX1, HEY1, HEY2, HEYL, HIC2, HIF1A, HINFP, HLF, HLX, HMBOX1, HMG20A, HMG20B, HMGA1, HMGA2, HNF1A, HNF1B, HNF4A, HNF4G, HOMEZ, HOXA1, HOXA2, HOXA3, HOXA4, HOXA5, HOXA6, HOXA7, HOXB1, HOXB2, HOXB4, HOXB5, HOXB6, HOXB7, HOXC12, HOXC4, HOXC5, HOXC6, HOXC8, HOXC9, HOXD1, HOXD10, HOXD11, HOXD3, HOXD4, IKZF2, IRF1, IRF2, IRF3, IRF4, IRF5, IRF7, IRF8, IRF9, IRX1, IRX3, IRX4, IRX6, ISX, JDP2, JUN, JUNB, JUND, KLF1, KLF10, KLF11, KLF12, KLF13, KLF14, KLF15, KLF16, KLF17, KLF2, KLF3, KLF4, KLF5, KLF6, KLF7, KLF9, LBX2, LHX1, LHX3, LHX5, LHX6, LHX8, LHX9, LMX1A, LMX1B, LYL1, MAF, MAFA, MAFB, MAFF, MAFG, MAFK, MAX, MAZ, MBNL2, MECOM, MECP2, MEF2A, MEF2C, MEF2D, MEIS2, MEOX1, MEOX2, MITF, MIXL1, MLX, MLXIP, MLXIPL, MNT, MNX1, MSC, MSX2, MXD1, MXI1, MYB, MYC, MYCN, MYF5, MYF6, MYOD1, MYOG, MZF1, NAIF1, NANOG, NANOGP8, NFE2, NFE2L1, NFE2L2, NFE2L3, NFIA, NFIC, NFIL3, NFIX, NFYA, NFYB, NFYC, NHLH2, NPAS2, NR1D1, NR1D2, NR1H2, NR1H3, NR1H4, NR2C1, NR2C2, NR2E1, NR2F1, NR2F2, NR2F6, NR4A1, NR4A3, NR5A1, NR5A2, NR6A1, NRF1, OSR1, OSR2, OTP, OTX1, OTX2, OVOL1, PATZ1, PAX1, PAX5, PAX7, PAX9, PBX1, PBX3, PBX4, PDX1, PHOX2A, PHOX2B, PITX1, PITX2, PITX3, PLAG1, POU1F1, POU2F1, POU2F2, POU2F3, POU3F1, POU3F2, POU3F3, POU4F1, POU4F2, POU4F3, POU5F1, POU5F1B, POU6F1, PPARA, PPARD, PRDM1, PRDM5, PRDM6, PRDM9, PROP1, PRRX1, PRRX2, PTF1A, RARA, RARB, RARG, RAX, RBAK, RBPJ, REST, RFX1, RFX2, RFX3, RFX4, RFX5, RFX6, RFX7, RFX8, RHOXF1, RHOXF2, RHOXF2B, RORA, RORB, RORC, RREB1, RUNX1, RUNX2, RUNX3, RXRA, RXRB, RXRG, SALL4, SEBOX, SHOX, SIX5, SIX6, SKOR1, SKOR2, SMAD9, SOHLH2, SP1, SP2, SP3, SP4, SP5, SP6, SP7, SP8, SP9, SPDEF, SPI1, SPIB, SPIC, SREBF1, SREBF2, SRY, STAT1, STAT2, STAT3, STAT4, STAT5A, STAT5B, TAL1, TAL2, TBPL2, TBX2, TBX20, TCF12, TCF21, TCFL5, TET3, TFAP2A, TFAP2C, TFCP2L1, TFDP1, TFDP2, TFDP3, TFE3, TFEB, TFEC, TGIF1, TGIF2, TGIF2LX, TGIF2LY, THAP1, THAP11, TLX1, TLX2, TLX3, TRPS1, UNCX, USF1, USF2, VAX1, VAX2, VDR, VENTX, VSX2, WT1, XBP1, XPA, YY1, YY2, ZBTB14, ZBTB17, ZBTB2, ZBTB26, ZBTB3, ZBTB33, ZBTB37, ZBTB42, ZBTB6, ZBTB7B, ZBTB7C, ZFHX2, ZFHX3, ZFP28, ZFP42, ZFP64, ZFP69, ZFP69B, ZFP82, ZFX, ZFY, ZIK1, ZIM2, ZIM3, ZKSCAN5, ZNF10, ZNF100, ZNF121, ZNF124, ZNF132, ZNF136, ZNF143, ZNF17, ZNF175, ZNF180, ZNF181, ZNF182, ZNF184, ZNF189, ZNF19, ZNF197, ZNF202, ZNF212, ZNF213, ZNF214, ZNF22, ZNF222, ZNF223, ZNF224, ZNF225, ZNF23, ZNF235, ZNF24, ZNF254, ZNF257, ZNF26, ZNF260, ZNF266, ZNF267, ZNF28, ZNF281, ZNF282, ZNF283, ZNF284, ZNF287, ZNF3, ZNF30, ZNF300, ZNF302, ZNF304, ZNF311, ZNF317, ZNF320, ZNF322, ZNF329, ZNF334, ZNF335, ZNF33A, ZNF34, ZNF341, ZNF354A, ZNF354B, ZNF37A, ZNF383, ZNF394, ZNF398, ZNF41, ZNF415, ZNF418, ZNF419, ZNF429, ZNF431, ZNF432, ZNF433, ZNF436, ZNF44, ZNF440, ZNF441, ZNF443, ZNF444, ZNF449, ZNF467, ZNF468, ZNF480, ZNF484, ZNF485, ZNF486, ZNF487, ZNF490, ZNF492, ZNF496, ZNF501, ZNF502, ZNF513, ZNF519, ZNF524, ZNF527, ZNF528, ZNF529, ZNF530, ZNF534, ZNF543, ZNF548, ZNF550, ZNF554, ZNF558, ZNF563, ZNF564, ZNF566, ZNF567, ZNF570, ZNF571, ZNF580, ZNF584, ZNF596, ZNF597, ZNF605, ZNF611, ZNF613, ZNF614, ZNF616, ZNF619, ZNF620, ZNF621, ZNF649, ZNF662, ZNF669, ZNF675, ZNF677, ZNF680, ZNF681, ZNF695, ZNF7, ZNF707, ZNF71, ZNF711, ZNF713, ZNF714, ZNF716, ZNF730, ZNF74, ZNF740, ZNF749, ZNF76, ZNF765, ZNF766, ZNF768, ZNF770, ZNF771, ZNF774, ZNF776, ZNF778, ZNF780A, ZNF783, ZNF784, ZNF785, ZNF786, ZNF789, ZNF79, ZNF799, ZNF805, ZNF816, ZNF821, ZNF823, ZNF84, ZNF846, ZNF860, ZNF875, ZNF879, ZNF880, ZNF891, ZNF90, ZNF93, ZNF98, ZSCAN1, ZSCAN22, ZSCAN30, ZSCAN4, ZSCAN5A, ZSCAN5C, ZSCAN9
Column: 41588_2026_2751_MOESM4_ESM.xlsx-Table_S27-_Rep1_WT_Untx-Supplementary_Table_27_Motifs_identified_in_PU_1_bound_peaks_captured_from_CUT_RUN_data_of_CALR-mutated_versus_WT_UT-7_cells

Genes (626): ALX1, ARGFX, ARID3A, ARID3B, ARID5A, ARNT, ARNT2, ASCL1, ASCL2, ATF2, ATF3, ATF4, ATF6, ATF6B, ATF7, ATOH1, BACH1, BACH2, BARX1, BARX2, BATF, BATF3, BCL11B, BHLHE23, BHLHE40, BHLHE41, BMAL1, CDC5L, CDX1, CDX2, CEBPB, CEBPD, CEBPG, CIC, CLOCK, CREB1, CREB3, CREB3L1, CREB3L2, CREB3L4, CREB5, CREBL2, CREM, CRX, CTCF, CTCFL, CUX2, DBP, DBX1, DDIT3, DLX2, DLX5, DMRT2, DMRTB1, DNMT1, DUX4, DUXA, E2F4, E2F6, EGR1, EGR2, EGR3, EGR4, EHF, ELF1, ELF2, ELF3, ELF4, ELF5, ELK1, ELK3, ELK4, EMX1, EMX2, EN2, EPAS1, ERF, ERG, ESR1, ESR2, ESRRA, ESRRB, ESRRG, ETS1, ETS2, ETV1, ETV2, ETV3L, ETV4, ETV5, ETV6, ETV7, EVX1, EVX2, FERD3L, FEV, FLI1, FOS, FOSB, FOSL1, FOSL2, FOXA1, FOXA2, FOXA3, FOXB1, FOXB2, FOXC1, FOXC2, FOXD1, FOXD2, FOXD4, FOXD4L1, FOXD4L3, FOXD4L4, FOXD4L5, FOXD4L6, FOXE1, FOXE3, FOXF1, FOXF2, FOXG1, FOXI1, FOXI2, FOXI3, FOXJ1, FOXJ2, FOXJ3, FOXK1, FOXK2, FOXL1, FOXL2, FOXM1, FOXN3, FOXO1, FOXO4, FOXO6, FOXP1, FOXP2, FOXR2, FOXS1, GABPA, GATA1, GATA2, GATA3, GATA4, GATA5, GATA6, GBX2, GLI2, GLI3, GLIS1, GLIS2, GSC, GTF3A, HES1, HES2, HES4, HES5, HES7, HEY1, HEY2, HEYL, HIF1A, HINFP, HMG20A, HMG20B, HMGA1, HMGA2, HNF1A, HNF1B, HNF4A, HOXA1, HOXA2, HOXB1, HOXB2, HOXB6, HOXB8, HOXC4, HOXC6, HOXC8, HOXC9, HOXD1, HOXD10, HOXD11, HOXD3, HOXD4, HOXD8, HOXD9, IKZF2, IKZF3, INSM1, IRF1, IRF2, IRF3, IRF4, IRF5, IRF7, IRF8, IRF9, IRX1, IRX3, IRX6, JDP2, JUN, JUNB, JUND, KLF1, KLF10, KLF11, KLF12, KLF13, KLF14, KLF15, KLF16, KLF17, KLF2, KLF3, KLF4, KLF5, KLF6, KLF7, KLF9, LHX1, LHX3, LHX5, LHX8, LMX1A, LYL1, MAF, MAFB, MAFF, MAFG, MAX, MAZ, MBNL2, MECOM, MECP2, MEF2A, MEF2C, MEF2D, MEIS2, MEIS3, MEOX2, MITF, MIXL1, MLX, MLXIP, MLXIPL, MNT, MSC, MSGN1, MSX1, MSX2, MTF2, MXD1, MXI1, MYC, MYCN, MYOG, MZF1, NANOG, NANOGP8, NFE2, NFE2L1, NFE2L2, NFE2L3, NFIA, NFIC, NFIL3, NFIX, NFYA, NFYB, NFYC, NHLH1, NHLH2, NPAS2, NR1D1, NR1D2, NR1H2, NR1H3, NR2C2, NR2E1, NR2F1, NR2F2, NR2F6, NR3C1, NR4A1, NR4A2, NR4A3, NR5A1, NR5A2, NR6A1, NRF1, ONECUT2, OSR1, OSR2, OTX1, OTX2, PATZ1, PAX1, PAX5, PAX6, PAX7, PBX4, PDX1, PHOX2B, PITX1, PITX2, PITX3, PKNOX1, PKNOX2, PLAG1, POGK, POU1F1, POU2F1, POU2F2, POU2F3, POU3F1, POU3F2, POU3F3, POU4F2, POU4F3, POU5F1, POU6F1, PPARA, PPARD, PRDM1, PRDM5, PRDM6, PRDM9, PROP1, PRRX1, PTF1A, RARA, RARB, RARG, RBAK, RFX1, RFX2, RFX3, RFX4, RFX5, RFX6, RFX7, RHOXF1, RHOXF2, RHOXF2B, RORA, RORB, RORC, RREB1, RUNX1, RUNX2, RUNX3, RXRA, RXRB, RXRG, SALL4, SEBOX, SIX3, SIX5, SIX6, SKOR1, SKOR2, SMAD4, SMAD9, SOHLH2, SOX5, SP1, SP2, SP3, SP4, SP5, SP6, SP7, SP8, SP9, SPDEF, SPI1, SPIB, SPIC, SPZ1, SREBF1, SREBF2, SRF, STAT1, STAT2, STAT3, STAT4, STAT5A, STAT5B, TAL1, TAL2, TBPL2, TBX19, TBX2, TBX20, TBXT, TCF12, TCF21, TCFL5, TFAP2A, TFAP2E, TFCP2L1, TFDP1, TFDP2, TFDP3, TFE3, TFEB, TFEC, TGIF1, TGIF2, TGIF2LX, TGIF2LY, THAP1, THAP11, TLX2, TOPORS, TPRX1, TRPS1, TWIST1, USF1, USF2, VAX2, VENTX, VSX2, WT1, XBP1, XPA, YY1, YY2, ZBTB17, ZBTB26, ZBTB3, ZBTB33, ZBTB37, ZBTB6, ZBTB7B, ZBTB7C, ZFP28, ZFP3, ZFP42, ZFP64, ZFP69, ZFP69B, ZFX, ZFY, ZIK1, ZIM2, ZIM3, ZKSCAN5, ZNF10, ZNF100, ZNF101, ZNF121, ZNF124, ZNF132, ZNF143, ZNF16, ZNF17, ZNF174, ZNF175, ZNF180, ZNF181, ZNF182, ZNF189, ZNF19, ZNF197, ZNF2, ZNF202, ZNF212, ZNF213, ZNF214, ZNF22, ZNF222, ZNF223, ZNF224, ZNF225, ZNF23, ZNF235, ZNF24, ZNF254, ZNF257, ZNF26, ZNF260, ZNF267, ZNF28, ZNF281, ZNF282, ZNF283, ZNF284, ZNF287, ZNF3, ZNF30, ZNF300, ZNF302, ZNF304, ZNF311, ZNF32, ZNF320, ZNF322, ZNF334, ZNF335, ZNF337, ZNF33A, ZNF341, ZNF343, ZNF345, ZNF35, ZNF354A, ZNF354B, ZNF354C, ZNF37A, ZNF382, ZNF383, ZNF385D, ZNF394, ZNF398, ZNF41, ZNF415, ZNF418, ZNF419, ZNF429, ZNF432, ZNF433, ZNF44, ZNF440, ZNF441, ZNF443, ZNF444, ZNF449, ZNF45, ZNF467, ZNF468, ZNF479, ZNF484, ZNF485, ZNF486, ZNF487, ZNF490, ZNF492, ZNF496, ZNF501, ZNF502, ZNF513, ZNF519, ZNF524, ZNF527, ZNF528, ZNF529, ZNF530, ZNF534, ZNF543, ZNF548, ZNF550, ZNF554, ZNF557, ZNF558, ZNF561, ZNF563, ZNF564, ZNF566, ZNF567, ZNF570, ZNF571, ZNF580, ZNF587, ZNF596, ZNF597, ZNF605, ZNF611, ZNF614, ZNF616, ZNF619, ZNF620, ZNF660, ZNF662, ZNF669, ZNF675, ZNF681, ZNF682, ZNF695, ZNF7, ZNF704, ZNF705G, ZNF707, ZNF71, ZNF713, ZNF716, ZNF730, ZNF74, ZNF740, ZNF749, ZNF76, ZNF765, ZNF768, ZNF770, ZNF774, ZNF776, ZNF780A, ZNF783, ZNF784, ZNF785, ZNF786, ZNF789, ZNF79, ZNF799, ZNF805, ZNF816, ZNF821, ZNF823, ZNF84, ZNF860, ZNF875, ZNF879, ZNF880, ZNF891, ZNF90, ZNF93, ZNF98, ZSCAN1, ZSCAN22, ZSCAN30, ZSCAN4, ZSCAN5A, ZSCAN9
Column: 41588_2026_2751_MOESM4_ESM.xlsx-Table_S27-_Rep1_MUT_Untx-Supplementary_Table_27_Motifs_identified_in_PU_1_bound_peaks_captured_from_CUT_RUN_data_of_CALR-mutated_versus_WT_UT-7_cells

Genes (491): AHR, AIRE, ALX1, ARID3B, ARID5A, ARNT2, ASCL1, ASCL2, ATF1, ATF3, ATF4, ATF6B, ATF7, BACH1, BACH2, BARX1, BARX2, BATF3, BHLHE40, BHLHE41, BMAL1, CLOCK, CREB1, CREB3, CREB3L1, CREB3L2, CREB3L4, CREB5, CREBL2, CTCF, CTCFL, DBX1, DDIT3, DLX2, DLX5, DMRT2, DMRTA1, DMRTA2, DNMT1, DUX4, E2F6, EGR1, EGR2, EGR3, EGR4, EHF, ELF1, ELF2, ELF3, ELF4, ELF5, ELK1, ELK3, ELK4, EPAS1, ERF, ERG, ESRRA, ESRRB, ETS1, ETV1, ETV2, ETV3L, ETV4, ETV5, ETV6, ETV7, EVX1, EVX2, FERD3L, FEV, FLI1, FOS, FOSB, FOSL1, FOSL2, FOXA1, FOXA2, FOXB1, FOXB2, FOXC1, FOXC2, FOXD2, FOXD4, FOXD4L1, FOXD4L3, FOXD4L4, FOXD4L5, FOXD4L6, FOXE1, FOXE3, FOXF1, FOXG1, FOXI1, FOXI2, FOXI3, FOXJ1, FOXJ2, FOXJ3, FOXK1, FOXL1, FOXL2, FOXM1, FOXO1, FOXO4, FOXO6, FOXR2, FOXS1, GABPA, GATA1, GATA2, GATA3, GATA4, GATA5, GATA6, GLI2, GLI3, GLIS2, GMEB2, GTF3A, HDX, HES1, HES2, HES4, HES5, HES7, HEY1, HEY2, HEYL, HIC2, HIF1A, HINFP, HLX, HMG20A, HMG20B, HMGA1, HMGA2, HNF1A, HNF1B, HNF4G, HOXA1, HOXB9, HOXC12, HOXC4, HOXC9, HOXD1, IKZF2, IRF1, IRF2, IRF3, IRF4, IRF5, IRF7, IRF8, IRF9, IRX3, IRX6, JDP2, JUN, JUNB, JUND, KDM2B, KLF1, KLF10, KLF11, KLF12, KLF13, KLF14, KLF15, KLF16, KLF17, KLF2, KLF3, KLF4, KLF5, KLF6, KLF7, KLF9, LHX3, LYL1, MAF, MAFA, MAFB, MAFF, MAFG, MAFK, MAX, MAZ, MECOM, MEF2A, MEF2C, MEF2D, MEIS2, MEOX2, MITF, MIXL1, MLX, MLXIP, MLXIPL, MNT, MSC, MSX1, MXD1, MXI1, MYC, MZF1, NFE2, NFE2L1, NFE2L2, NFE2L3, NFIA, NFIC, NFIL3, NFYA, NFYB, NFYC, NHLH1, NHLH2, NR1D1, NR1D2, NR1H2, NR1H3, NR1H4, NR2C2, NR2E1, NR2F1, NR2F2, NR2F6, NR4A1, NR4A2, NR5A1, NR5A2, NRF1, NRL, OSR1, OSR2, PATZ1, PAX5, PAX7, PBX3, PBX4, PHOX2B, PLAG1, POU2F2, POU3F2, POU3F3, PPARG, PRDM14, PRDM5, PRDM6, PRDM9, PROP1, RARA, RARB, RARG, RBAK, RBPJ, RFX1, RFX2, RFX3, RFX4, RFX5, RFX6, RORA, RORB, RREB1, RUNX1, RUNX2, RUNX3, SALL4, SIX5, SOHLH2, SOX10, SP1, SP2, SP3, SP4, SP5, SP6, SP7, SP8, SP9, SPDEF, SPI1, SPIB, SPIC, SPZ1, SREBF1, SREBF2, STAT1, STAT2, STAT3, STAT5A, STAT5B, TAL1, TAL2, TBPL2, TBX19, TBX20, TCF21, TCFL5, TFAP2A, TFAP2C, TFDP1, TFDP2, TFDP3, TFE3, TFEB, TFEC, TGIF2LX, THAP1, THAP11, TOPORS, TPRX1, TRPS1, TWIST1, USF1, USF2, VDR, VENTX, XBP1, XPA, YY1, YY2, ZBTB17, ZBTB3, ZBTB33, ZBTB37, ZBTB42, ZBTB6, ZBTB7B, ZFHX2, ZFP28, ZFP42, ZFP64, ZFP69, ZFP69B, ZFX, ZFY, ZIK1, ZIM2, ZIM3, ZKSCAN5, ZNF10, ZNF100, ZNF121, ZNF124, ZNF132, ZNF136, ZNF143, ZNF17, ZNF174, ZNF175, ZNF180, ZNF181, ZNF182, ZNF184, ZNF189, ZNF197, ZNF2, ZNF202, ZNF212, ZNF213, ZNF22, ZNF223, ZNF225, ZNF23, ZNF235, ZNF24, ZNF257, ZNF26, ZNF260, ZNF267, ZNF28, ZNF281, ZNF282, ZNF283, ZNF284, ZNF287, ZNF3, ZNF30, ZNF300, ZNF302, ZNF304, ZNF311, ZNF320, ZNF322, ZNF335, ZNF337, ZNF341, ZNF343, ZNF345, ZNF354A, ZNF354C, ZNF37A, ZNF383, ZNF394, ZNF398, ZNF41, ZNF415, ZNF419, ZNF429, ZNF432, ZNF433, ZNF44, ZNF441, ZNF443, ZNF444, ZNF449, ZNF467, ZNF468, ZNF479, ZNF480, ZNF483, ZNF484, ZNF485, ZNF486, ZNF487, ZNF490, ZNF492, ZNF496, ZNF513, ZNF519, ZNF527, ZNF528, ZNF529, ZNF530, ZNF534, ZNF543, ZNF548, ZNF550, ZNF554, ZNF555, ZNF558, ZNF563, ZNF566, ZNF567, ZNF570, ZNF571, ZNF580, ZNF596, ZNF597, ZNF605, ZNF611, ZNF614, ZNF660, ZNF662, ZNF669, ZNF680, ZNF681, ZNF695, ZNF7, ZNF707, ZNF71, ZNF713, ZNF716, ZNF730, ZNF740, ZNF749, ZNF76, ZNF765, ZNF766, ZNF768, ZNF770, ZNF771, ZNF774, ZNF776, ZNF780A, ZNF783, ZNF784, ZNF785, ZNF786, ZNF789, ZNF79, ZNF799, ZNF805, ZNF816, ZNF823, ZNF84, ZNF860, ZNF875, ZNF879, ZNF880, ZNF891, ZNF90, ZNF93, ZNF98, ZSCAN1, ZSCAN22, ZSCAN30, ZSCAN5C
Column: 41588_2026_2751_MOESM4_ESM.xlsx-Table_S27-_Rep2_WT_Untx-Supplementary_Table_27_Motifs_identified_in_PU_1_bound_peaks_captured_from_CUT_RUN_data_of_CALR-mutated_versus_WT_UT-7_cells

Genes (665): AHR, ALX1, ARGFX, ARID3B, ARID5A, ARNT, ARNT2, ASCL1, ASCL2, ATF1, ATF2, ATF3, ATF4, ATF6, ATF6B, ATF7, ATOH1, BACH1, BACH2, BARX1, BARX2, BATF3, BBX, BHLHE40, BHLHE41, BMAL1, CDX1, CDX2, CEBPA, CEBPB, CEBPD, CEBPE, CLOCK, CREB1, CREB3, CREB3L1, CREB3L2, CREB3L4, CREB5, CREBL2, CREBZF, CREM, CRX, CTCF, CTCFL, CUX2, DBX1, DBX2, DDIT3, DLX2, DLX5, DMRT2, DMRT3, DMRTA1, DMRTB1, DNMT1, DUX4, DUXA, E2F4, E2F6, EGR1, EGR2, EGR3, EGR4, EHF, ELF1, ELF2, ELF3, ELF4, ELF5, ELK1, ELK3, ELK4, EMX2, EPAS1, ERF, ERG, ESR1, ESR2, ESRRA, ESRRB, ESRRG, ETS1, ETS2, ETV1, ETV2, ETV3L, ETV4, ETV5, ETV6, ETV7, EVX1, EVX2, FERD3L, FEV, FLI1, FOS, FOSB, FOSL1, FOSL2, FOXA1, FOXA2, FOXA3, FOXB1, FOXB2, FOXC1, FOXC2, FOXD1, FOXD2, FOXD4, FOXD4L1, FOXD4L3, FOXD4L4, FOXD4L5, FOXD4L6, FOXE1, FOXE3, FOXF1, FOXF2, FOXG1, FOXI1, FOXJ1, FOXJ2, FOXJ3, FOXK1, FOXL1, FOXL2, FOXM1, FOXO6, FOXP1, FOXR1, FOXR2, FOXS1, GABPA, GATA1, GATA2, GATA3, GATA4, GATA5, GATA6, GFI1, GLI1, GLI2, GLI3, GLI4, GLIS1, GLIS2, GMEB1, GSC, GSC2, GSX2, GTF3A, HDX, HES1, HES2, HES4, HES5, HES6, HES7, HEY1, HEY2, HEYL, HHEX, HIC1, HIC2, HIF1A, HINFP, HMBOX1, HMG20A, HMG20B, HNF1A, HNF1B, HOMEZ, HOXA1, HOXA2, HOXA7, HOXB1, HOXB5, HOXB6, HOXB7, HOXC12, HOXC4, HOXC6, HOXC8, HOXC9, HOXD10, HOXD3, HOXD4, IKZF2, IKZF3, IRF1, IRF2, IRF3, IRF4, IRF5, IRF7, IRF8, IRF9, IRX1, IRX3, IRX6, JDP2, JUN, JUNB, JUND, KLF1, KLF10, KLF11, KLF12, KLF13, KLF14, KLF15, KLF16, KLF17, KLF2, KLF3, KLF4, KLF5, KLF6, KLF7, KLF8, KLF9, KMT2A, LHX3, LHX4, LHX8, LIN28B, LMX1A, LMX1B, LYL1, MAF, MAFA, MAFB, MAFF, MAFG, MAX, MAZ, MBNL2, MECOM, MECP2, MEF2A, MEF2C, MEF2D, MEIS2, MEIS3, MEOX1, MEOX2, MGA, MITF, MIXL1, MLX, MLXIP, MLXIPL, MNT, MNX1, MSC, MTF2, MXD1, MXI1, MYC, MYCN, MYNN, MYOD1, MYPOP, MZF1, NANOG, NANOGP8, NFE2, NFE2L1, NFE2L2, NFE2L3, NFIA, NFIB, NFIC, NFIL3, NFIX, NFYA, NFYB, NFYC, NHLH1, NHLH2, NR1D1, NR1D2, NR1H2, NR1H3, NR1H4, NR1I3, NR2C1, NR2C2, NR2E1, NR2F1, NR2F2, NR2F6, NR4A2, NR5A1, NR5A2, NR6A1, NRF1, ONECUT2, ONECUT3, OSR1, OSR2, OTX1, OTX2, PATZ1, PAX1, PAX2, PAX5, PAX6, PAX7, PAX9, PBX4, PDX1, PHF1, PHOX2B, PITX1, PITX2, PITX3, PKNOX1, PKNOX2, PLAG1, POGK, POU1F1, POU2F1, POU2F2, POU2F3, POU3F1, POU3F2, POU3F3, POU4F2, POU4F3, POU5F1, PPARA, PPARD, PPARG, PRDM5, PRDM6, PRDM9, PROP1, PROX1, PROX2, RARA, RARB, RARG, RBAK, REST, RFX1, RFX2, RFX3, RFX4, RFX5, RFX6, RFX7, RFX8, RHOXF1, RHOXF2, RHOXF2B, RORA, RORB, RREB1, RUNX1, RUNX2, RUNX3, RXRA, RXRB, RXRG, SALL4, SEBOX, SIX1, SIX2, SIX3, SIX5, SIX6, SKOR1, SKOR2, SMAD4, SMAD9, SOHLH2, SP1, SP2, SP3, SP4, SP5, SP6, SP7, SP8, SP9, SPDEF, SPI1, SPIB, SPIC, SPZ1, SREBF1, SREBF2, SRF, STAT1, STAT2, STAT3, STAT5A, TAL1, TAL2, TBX19, TBX2, TBX20, TBX3, TBXT, TCF12, TCFL5, TERF2, TFAP2A, TFAP2E, TFCP2L1, TFDP1, TFDP2, TFDP3, TFE3, TFEB, TFEC, TGIF1, TGIF2LX, TGIF2LY, THAP1, THAP11, THAP12, THRB, TLX2, TOPORS, TP53, TP73, TPRX1, TRPS1, UBP1, USF1, USF2, VAX1, VAX2, VDR, VENTX, VSX2, WT1, XBP1, XPA, YY1, ZBED1, ZBTB1, ZBTB14, ZBTB17, ZBTB26, ZBTB3, ZBTB33, ZBTB37, ZBTB42, ZBTB44, ZBTB6, ZBTB7B, ZBTB7C, ZEB2, ZFP1, ZFP28, ZFP3, ZFP42, ZFP64, ZFP69, ZFP69B, ZFP82, ZFX, ZFY, ZHX1, ZIK1, ZIM2, ZIM3, ZKSCAN5, ZNF10, ZNF100, ZNF121, ZNF124, ZNF132, ZNF135, ZNF136, ZNF141, ZNF143, ZNF146, ZNF16, ZNF17, ZNF174, ZNF180, ZNF181, ZNF182, ZNF189, ZNF19, ZNF197, ZNF2, ZNF202, ZNF212, ZNF213, ZNF214, ZNF22, ZNF222, ZNF223, ZNF224, ZNF225, ZNF23, ZNF235, ZNF24, ZNF248, ZNF250, ZNF254, ZNF257, ZNF26, ZNF260, ZNF264, ZNF267, ZNF28, ZNF281, ZNF282, ZNF283, ZNF284, ZNF287, ZNF3, ZNF30, ZNF300, ZNF302, ZNF304, ZNF311, ZNF320, ZNF322, ZNF324, ZNF324B, ZNF335, ZNF337, ZNF33A, ZNF33B, ZNF34, ZNF341, ZNF343, ZNF35, ZNF354A, ZNF354B, ZNF354C, ZNF37A, ZNF382, ZNF383, ZNF385D, ZNF394, ZNF398, ZNF41, ZNF415, ZNF416, ZNF418, ZNF419, ZNF429, ZNF430, ZNF431, ZNF432, ZNF436, ZNF439, ZNF44, ZNF440, ZNF441, ZNF443, ZNF444, ZNF449, ZNF45, ZNF454, ZNF460, ZNF467, ZNF468, ZNF484, ZNF485, ZNF486, ZNF487, ZNF492, ZNF496, ZNF501, ZNF502, ZNF506, ZNF513, ZNF519, ZNF524, ZNF527, ZNF528, ZNF529, ZNF530, ZNF534, ZNF543, ZNF548, ZNF550, ZNF554, ZNF557, ZNF558, ZNF563, ZNF564, ZNF566, ZNF567, ZNF570, ZNF571, ZNF580, ZNF586, ZNF587, ZNF594, ZNF596, ZNF605, ZNF611, ZNF613, ZNF614, ZNF619, ZNF620, ZNF662, ZNF669, ZNF675, ZNF677, ZNF680, ZNF681, ZNF695, ZNF7, ZNF704, ZNF705G, ZNF707, ZNF708, ZNF71, ZNF713, ZNF714, ZNF716, ZNF730, ZNF74, ZNF740, ZNF749, ZNF76, ZNF765, ZNF766, ZNF768, ZNF770, ZNF771, ZNF774, ZNF776, ZNF780A, ZNF783, ZNF784, ZNF785, ZNF786, ZNF787, ZNF789, ZNF79, ZNF799, ZNF805, ZNF816, ZNF821, ZNF823, ZNF84, ZNF846, ZNF860, ZNF875, ZNF879, ZNF880, ZNF891, ZNF90, ZNF93, ZNF98, ZSCAN1, ZSCAN22, ZSCAN23, ZSCAN30, ZSCAN5A, ZSCAN5C, ZSCAN9
Column: 41588_2026_2751_MOESM4_ESM.xlsx-Table_S27-_Rep_MUT_Tx-Supplementary_Table_27_Motifs_identified_in_PU_1_bound_peaks_captured_from_CUT_RUN_data_of_CALR-mutated_versus_WT_UT-7_cells

Genes (484): ALX1, ARID3B, ARID5A, ARNT2, ASCL1, ASCL2, ATF1, ATF2, ATF3, ATF4, ATF6B, ATF7, ATOH1, BACH1, BACH2, BARX1, BARX2, BATF3, BHLHE40, BHLHE41, BMAL1, CDX1, CIC, CREB1, CREB3, CREB3L1, CREB3L2, CREB3L4, CREB5, CREBL2, CREM, CTCF, CTCFL, DBX1, DDIT3, DMRT2, DMRTA1, DNMT1, DUX4, DUXA, E2F4, E2F6, EGR1, EGR2, EGR3, EGR4, EHF, ELF1, ELF2, ELF3, ELF4, ELF5, ELK1, ELK3, ELK4, ERF, ERG, ESR1, ESR2, ESRRA, ESRRB, ESRRG, ETS1, ETV1, ETV2, ETV3L, ETV4, ETV5, ETV6, ETV7, FERD3L, FEV, FLI1, FOS, FOSB, FOSL1, FOSL2, FOXA1, FOXB1, FOXB2, FOXC1, FOXC2, FOXD2, FOXD4, FOXD4L1, FOXD4L3, FOXD4L4, FOXD4L5, FOXD4L6, FOXE1, FOXF1, FOXF2, FOXG1, FOXI1, FOXI2, FOXI3, FOXJ3, FOXK1, FOXL1, FOXL2, FOXM1, FOXO1, FOXO3, FOXO4, FOXP4, FOXR2, GABPA, GATA1, GATA2, GATA3, GATA4, GATA5, GATA6, GLI2, GLI3, GTF3A, HES1, HES2, HES5, HES7, HEY1, HEY2, HEYL, HHEX, HIC2, HINFP, HMG20A, HMG20B, HMGA1, HMGA2, HNF1A, HNF1B, HNF4A, HOXA3, HOXB6, HOXC9, HOXD10, HOXD9, IKZF2, IRF1, IRF2, IRF3, IRF4, IRF5, IRF7, IRF8, IRF9, IRX1, IRX3, JDP2, JUN, JUNB, JUND, KLF1, KLF10, KLF11, KLF12, KLF13, KLF14, KLF15, KLF16, KLF17, KLF2, KLF3, KLF4, KLF5, KLF6, KLF7, KLF9, LYL1, MAF, MAFF, MAFG, MAFK, MAX, MAZ, MECOM, MEF2A, MEF2C, MEF2D, MEOX2, MITF, MIXL1, MLX, MLXIP, MLXIPL, MNT, MXD1, MXI1, MYC, MYCN, MZF1, NFE2, NFE2L1, NFE2L2, NFE2L3, NFIB, NFIL3, NFIX, NFYA, NFYB, NFYC, NHLH1, NHLH2, NPAS2, NR1D2, NR1H2, NR1H3, NR1H4, NR2C1, NR2C2, NR2E1, NR2F1, NR2F2, NR2F6, NR3C1, NR4A1, NR4A3, NR5A1, NR5A2, NR6A1, NRF1, NRL, ONECUT3, OSR1, OSR2, PATZ1, PAX5, PAX6, PAX7, PBX3, PBX4, PHOX2B, PKNOX1, PKNOX2, PLAG1, POU1F1, POU2F1, POU2F2, POU2F3, POU3F1, POU3F2, POU3F3, POU4F2, POU5F1, PPARA, PPARD, PRDM1, PRDM5, PRDM6, PRDM9, RARA, RARB, RARG, RBAK, RFX1, RFX2, RFX3, RFX4, RFX5, RFX6, RFX7, RORA, RORB, RREB1, RUNX1, RUNX2, RUNX3, SALL4, SIX3, SIX5, SMAD4, SMAD9, SOHLH2, SP1, SP2, SP3, SP4, SP5, SP6, SP7, SP8, SP9, SPDEF, SPI1, SPIB, SPIC, SREBF1, SREBF2, STAT1, STAT2, STAT5A, STAT5B, TAL1, TAL2, TBX19, TCFL5, TFCP2L1, TFE3, TFEB, TFEC, TGIF1, TGIF2, THAP1, THAP11, TOPORS, TP73, TPRX1, USF1, USF2, VDR, XBP1, XPA, YY1, YY2, ZBTB17, ZBTB3, ZBTB33, ZBTB37, ZBTB42, ZBTB6, ZBTB7B, ZBTB7C, ZFP28, ZFP64, ZFP69, ZFP69B, ZFP82, ZFY, ZIK1, ZIM2, ZIM3, ZKSCAN5, ZNF10, ZNF100, ZNF121, ZNF124, ZNF132, ZNF136, ZNF143, ZNF16, ZNF17, ZNF174, ZNF180, ZNF181, ZNF182, ZNF184, ZNF189, ZNF197, ZNF202, ZNF212, ZNF213, ZNF214, ZNF22, ZNF222, ZNF223, ZNF224, ZNF225, ZNF23, ZNF232, ZNF235, ZNF24, ZNF257, ZNF26, ZNF260, ZNF267, ZNF28, ZNF281, ZNF282, ZNF283, ZNF284, ZNF287, ZNF3, ZNF30, ZNF300, ZNF302, ZNF304, ZNF311, ZNF320, ZNF322, ZNF335, ZNF337, ZNF33A, ZNF341, ZNF35, ZNF354A, ZNF37A, ZNF382, ZNF383, ZNF394, ZNF398, ZNF41, ZNF415, ZNF418, ZNF419, ZNF429, ZNF432, ZNF433, ZNF44, ZNF441, ZNF443, ZNF444, ZNF449, ZNF45, ZNF467, ZNF468, ZNF484, ZNF485, ZNF487, ZNF490, ZNF492, ZNF496, ZNF513, ZNF519, ZNF524, ZNF527, ZNF528, ZNF529, ZNF530, ZNF534, ZNF543, ZNF548, ZNF550, ZNF554, ZNF563, ZNF566, ZNF567, ZNF570, ZNF571, ZNF580, ZNF594, ZNF596, ZNF597, ZNF605, ZNF611, ZNF619, ZNF620, ZNF621, ZNF662, ZNF669, ZNF675, ZNF680, ZNF681, ZNF695, ZNF707, ZNF708, ZNF71, ZNF713, ZNF714, ZNF716, ZNF730, ZNF740, ZNF749, ZNF76, ZNF765, ZNF766, ZNF768, ZNF770, ZNF771, ZNF774, ZNF776, ZNF780A, ZNF783, ZNF784, ZNF785, ZNF786, ZNF789, ZNF799, ZNF805, ZNF816, ZNF821, ZNF823, ZNF84, ZNF860, ZNF875, ZNF879, ZNF880, ZNF891, ZNF90, ZNF93, ZNF98, ZSCAN1, ZSCAN22, ZSCAN30
Column: 41588_2026_2751_MOESM4_ESM.xlsx-Table_S27-_Rep_WT_Tx-Supplementary_Table_27_Motifs_identified_in_PU_1_bound_peaks_captured_from_CUT_RUN_data_of_CALR-mutated_versus_WT_UT-7_cells

Paper: PMC13754601 (part 17 of 19)
